Source: Rummagene, which extracts columns of genes from supplementary tables. Genes are given as human symbols even where the study used another organism, and not in the table's order.

Genes (13): ACTB, CCL2, CD74, COL1A2, CTSB, CTSD, CTSK, F13A1, FTH1, GPNMB, LYZ, MMP9, SPP1
Column: fimmu-10-00612.nxml--Gene_name
Caption: does allow the variation between clusters to be decomposed and attributed to single transcripts (**Table 3**)  The 20 genes giving the largest contribution to inertia according to the Correspondence Analysis of Figure 4BSPP1FTH1GPNMBCTSDCD74LYZF13A1CTSKCCL2CTSBMMP9ACTBCOL1A2

Paper: PMC6450137
